Source: Rummagene, which extracts columns of genes from supplementary tables. Genes are given as human symbols even where the study used another organism, and not in the table's order.

Genes (20): SLC34A2 CD74 LIMA1 RBPMS CCDC6 EZR CEP72 TPM3 ZCCHC8 CLTC MSN LRIG3 SLMAP TPD52L1 SDC4 TMEM106B MYO5C SLC6A17 WNK1 TFG
Column: main.nxml--Fusion_Partner
Caption: ROS1 fusion partners were identified in the literature by the end of February 2020 (**Table 1**)  Catalog of Fusion Partners in ROS1-Positive NSCLCCD74SLC34A2EZRLRIG3SDC4TPM3GOPC (FIG)KDREL2CCDC6LIMA1aMSNaCLTCTMEM106BTPD52L1SLC6A17CEP72ZCCHC8SLMAPMYO5CTFGWNK1MLL3 (KMT2C)CTD-2021J15.1 (LINC00973)RBPMS

Paper: PMC8474457
